Paper: PMC11696141
Gene lists read by software from the paper's tables and supplementary files (Rummagene). Names were converted to human gene symbols, whatever the organism studied; row order is not kept.

Column: 41467_2024_54791_MOESM3_ESM.xlsx-Signalling_Pathways-10_gene_IFNy_pathway
Genes (10): CXCL10, GZMA, IFNG, CCR5, IDO1, CXCL11, HLA-DRA, PRF1, STAT1, CXCL9

Column: 41467_2024_54791_MOESM3_ESM.xlsx-Signalling_Pathways-HALLMARK_INTERFERON_GAMMA_RESPONSE
Genes (200): MARCHF1, VCAM1, CSF2RB, IRF8, IFI35, PDE4B, IL2RB, B2M, SOCS1, TAP1, CD74, CASP8, HELZ2, ARID5B, NLRC5, C1S, DDX60, RSAD2, PML, GPR18, HLA-G, FPR1, BATF2, IFI44, HLA-DMA, IDO1, TNFAIP2, VAMP8, JAK2, LATS2, EIF2AK2, NOD1, CASP1, SRI, HIF1A, CMKLR1, SELP, EPSTI1, SOCS3, HERC6, IFNAR2, PSMB8, TXNIP, CMPK2, IL7, KLRK1, MYD88, STAT4, PSMB2, CASP4, CD40, IFIT2, PSMB10, CDKN1A, XAF1, IRF9, LY6E, OGFR, BPGM, MTHFD2, TRIM21, TDRD7, CD86, RBCK1, CCL5, NFKBIA, TNFSF10, CCL7, RNF213, GBP6, IRF4, ADAR, IRF7, IL18BP, ISOC1, ZBP1, HLA-DQA1, PSMA2, CXCL11, NFKB1, PSMB9, UBE2L6, PIM1, CXCL10, AUTS2, LCP2, CASP7, PFKP, RIPK2, ISG20, TRAFD1, IL15RA, TAPBP, OASL, NAMPT, PELI1, ST3GAL5, SAMD9L, HLA-A, STAT3, IFITM2, PNPT1, NMI, STAT1, OAS2, ZNFX1, PTPN1, ICAM1, IL6, IFIT1, IFI27, IL15, PARP12, P2RY14, PTPN2, GZMA, RTP4, FGL2, BST2, XCL1, MX2, OAS3, IL10RA, FAS, SLAMF7, TRIM25, IFITM3, PSMA3, CCL2, LYSMD2, STAT2, SLC25A28, WARS1, CD69, IRF2, CIITA, BANK1, PTGS2, RNF31, RAPGEF6, ARL4A, PNP, SECTM1, TRIM26, APOL6, MX1, IRF5, CFB, DHX58, PLSCR1, NUP93, USP18, FCGR1A, CD274, CASP3, BTG1, HLA-DRB1, MVP, CXCL9, GBP4, MT2A, EIF4E3, HLA-B, VAMP5, IFI30, UPP1, IL4R, RIPK1, IFIT3, IFIH1, TNFAIP6, NCOA3, TNFAIP3, IFI44L, PLA2G4A, TMT1B, PSME2, CFH, CD38, SERPING1, TOR1B, TRIM14, ITGB7, SPPL2A, LAP3, PSME1, ISG15, GCH1, LGALS3BP, SSPN, PARP14, ST8SIA4, SOD2, C1R, PTPN6, IRF1, CMTR1, SP110, SAMHD1, RIGI

Column: 41467_2024_54791_MOESM3_ESM.xlsx-Signalling_Pathways-HALLMARK_HYPOXIA
Genes (200): MAFF, HSPA5, ENO3, FAM162A, KLF7, LXN, ISG20, ATP7A, TPST2, TPI1, ETS1, P4HA1, PDK1, B4GALNT2, CCN5, IGFBP1, FOXO3, DCN, BCAN, TPD52, EDN2, ERRFI1, PGAM2, GAPDH, FOS, PKLR, SRPX, CCN1, MXI1, PPP1R15A, HK2, PDGFB, GPC4, PHKG1, S100A4, LALBA, JMJD6, ENO2, BHLHE40, PPP1R3C, NOCT, CDKN1B, ACKR3, BGN, GCNT2, PPARGC1A, EXT1, CDKN1C, SDC4, ANGPTL4, SLC6A6, BRS3, PLIN2, ADM, NFIL3, SLC25A1, SDC2, KLF6, PIM1, BNIP3L, AK4, IER3, FOSL2, CAVIN1, ENO1, GPC3, PLAUR, COL5A1, UGP2, NCAN, SIAH2, PFKFB3, ERO1A, ADORA2B, ANXA2, MYH9, PKP1, LARGE1, MIF, HACL2, CXCR4, STC1, ALDOB, STC2, PFKL, WSB1, GPI, SCARB1, PPFIA4, ANKZF1, HEXA, GYS1, GAPDHS, IDS, SAP30, ATF3, CSRP2, NDST2, DUSP1, TES, IL6, LDHC, HK1, CDKN1A, PLAC8, NAGK, BCL2, GPC1, B3GALT6, CCNG2, GAA, PRKCA, SLC2A5, HMOX1, CAV1, TKTL1, NDRG1, VEGFA, JUN, HOXB9, DPYSL4, CA12, RRAGD, GBE1, RORA, GRHPR, NDST1, TGFB3, ZFP36, CAVIN3, NEDD4L, SULT2B1, TNFAIP3, GCK, KDELR3, CP, KLHL24, EFNA3, LOX, AKAP12, IGFBP3, TPBG, XPNPEP1, PCK1, CHST2, TGFBI, SDC3, PFKP, ALDOA, PNRC1, IRS2, KIF5A, RBPJ, F3, DDIT4, AMPD3, NR3C1, CASP6, HS3ST1, GALK1, TIPARP, KDM3A, MT1E, DDIT3, SLC2A3, TMEM45A, INHA, PDK3, PYGM, VHL, STBD1, DTNA, LDHA, PGK1, CCN2, ZNF292, FBP1, EGFR, PGM1, HDLBP, GLRX, MAP3K1, SLC37A4, PGM2, SLC2A1, P4HA2, CHST3, BTG1, MT2A, VLDLR, CITED2, ALDOC, HAS1, PGF, SERPINE1, EFNA1, SELENBP1, PAM, TGM2, PRDX5

Column: 41467_2024_54791_MOESM3_ESM.xlsx-Signalling_Pathways-HALLMARK_TGF_BETA_SIGNALING
Genes (54): SERPINE1, ID2, TGFB1, IFNGR2, SMAD1, HDAC1, XIAP, FNTA, PPP1CA, CTNNB1, BCAR3, PPM1A, BMPR1A, JUNB, BMPR2, ID3, LTBP2, THBS1, PMEPA1, SKIL, LEFTY2, SPTBN1, TJP1, SMAD6, MAP3K7, SMURF2, PPP1R15A, FURIN, ACVR1, SKI, ARID4B, ENG, TGFBR1, RAB31, APC, TGIF1, CDH1, NCOR2, SMAD3, SMURF1, SLC20A1, FKBP1A, CDKN1C, TRIM33, KLF10, UBE2D3, NOG, RHOA, CDK9, BMP2, SMAD7, WWTR1, ID1, HIPK2

Column: 41467_2024_54791_MOESM3_ESM.xlsx-Fig8_CD8_Monocyte_Sig-BLCA_CD8_Monocyte
Genes (124): P2RY13, CD27, CLEC4E, CLEC4A, FCMR, RNASE2, CD300A, PILRA, GZMM, CSF1R, NCK1, CLEC10A, SAMSN1, CD2, ITK, FCN1, GPR65, GPR183, SLAMF1, CYBB, SASH3, CST7, KLRK1, KLRB1, LILRA1, RHOG, CX3CR1, PVRIG, TSC22D3, WAS, NCR3, CD1E, PTPRC, FPR2, GIMAP6, LTB, LILRB1, CFP, FGR, GPR68, TLR8, ZAP70, LILRA2, NKG7, CLEC5A, FPR1, GZMH, MS4A6A, CD3E, HSPA6, CD7, FCER1A, TBX21, CLEC7A, IL18RAP, MNDA, GPR15, FASLG, IL16, CD244, HK3, LILRB3, FCAR, IFNG, C5AR1, GZMA, CCR7, DPEP2, CCR5, NCF4, LST1, PLEK, CCL4, HCK, MYO1F, CRTAM, CHST12, CD37, LAG3, ARPC5L, GPR171, SLC11A1, IL2RB, MEFV, ZC3HAV1, OSM, POU2F2, IL10RA, LCK, RGS1, STAB1, NCF2, AKAP13, PTGDR, CD3G, CCR2, GZMB, EOMES, PTPRCAP, CYTH4, DOK3, KLRG1, CXCR6, KLRD1, RGS19, CD247, TRADD, PRF1, PYHIN1, GZMK, ITGAL, AIF1, LILRB2, LY9, PPM1F, CSF3R, TRAF3IP3, FGL2, S100A12, BIN2, GIMAP4, TNFSF8, CD8B, TLR2

Column: 41467_2024_54791_MOESM3_ESM.xlsx-Fig8_CD8_Monocyte_Sig-BRCA_CD8_Monocyte
Genes (124): PTPRCAP, PYHIN1, HK3, GPR65, P2RY13, VASP, CCL4, FGL2, NCF4, CD37, KLRB1, CTSW, GZMK, CXCR6, MS4A6A, RGS1, GZMA, SASH3, ZFP36L2, CLEC4A, PILRA, LY9, GZMB, LILRB3, BIN2, RGS19, CD8B, AIF1, TBX21, FCAR, GPR15, PLEK, TRAF3IP3, ITGAL, SAMSN1, LST1, CLEC4E, CRTAM, LILRA1, CCR2, CD3G, GZMH, MEFV, CD7, FCN1, TLR8, CD96, CD244, C5AR1, DOK3, IL16, MYO1F, CLEC10A, KLRG1, FPR2, CD1E, FASLG, HCK, CX3CR1, GIMAP4, BCL11B, CSF1R, IFNG, LILRB1, CD2, TRADD, WAS, ITK, CD27, CD300A, CD160, FGR, CD3E, PTPRC, NCF2, KLRD1, STAB1, MMP19, GZMM, NCR3, ZAP70, XCL1, CCR5, OSM, IL2RB, FPR1, GPR171, GPR183, PTGDR, FCER1A, KLRK1, CYTH4, NFKB1, IL10RA, TNFSF8, PPM1F, GIMAP6, NKG7, RHOG, FCMR, PIK3IP1, MNDA, S100A12, CYBB, CFP, AKAP13, LILRB2, LCK, POU2F2, LILRA2, PVRIG, CD247, PRF1, CCR7, LAG3, RNASE2, EOMES, CLEC7A, DPEP2, SLAMF1, TLR2, CST7, CHST12, IL18RAP

Column: 41467_2024_54791_MOESM3_ESM.xlsx-Fig8_CD8_Monocyte_Sig-CESC_CD8_Monocyte
Genes (115): CD3G, CXCR6, CD1E, BIN2, TBX21, CSF3R, TRAF3IP3, CD247, SASH3, LILRB3, ZAP70, CHST12, GPR15, CD3E, SAMSN1, SLC11A1, PLEK, IL10RA, PRF1, AIF1, GPR65, CD300A, IL2RB, NCF4, GPR183, GPR171, WAS, PYHIN1, CD37, GZMH, POU2F2, SLAMF1, HSPA6, LST1, FCN1, KLRG1, FASLG, CLEC5A, IL16, LTB, P2RY13, KLRB1, MYO1F, RHOG, FPR2, RGS1, HK3, GIMAP4, CXCR2, CLEC4A, CD8B, CD96, ITGAL, NCR3, CRTAM, DOK3, CLEC7A, GZMK, LILRB2, ITK, CX3CR1, FPR1, LCK, CD244, MMP19, CD2, LILRB1, CYBB, LY9, LILRA1, GZMM, PVRIG, LILRA2, HCK, DPEP2, CLEC10A, PTPRC, IL18RAP, STAB1, TNFSF8, MEFV, FGL2, GZMB, GPR68, BCL11B, IFNG, KLRD1, CSF1R, RNASE2, CCR7, MNDA, TLR8, CST7, EOMES, PILRA, FGR, PTPRCAP, CCR2, NKG7, FCMR, CLEC4E, GZMA, CFP, CD7, PTGDR, KLRK1, CYTH4, GIMAP6, CTSW, MS4A6A, CCR5, LAG3, CD27, NCF2, FCAR

Column: 41467_2024_54791_MOESM3_ESM.xlsx-Fig8_CD8_Monocyte_Sig-COAD_CD8_Monocyte; 41467_2024_54791_MOESM3_ESM.xlsx-Fig8_Visium_Sig-COAD_CD8_Monocyte
Genes (133): FASLG, CFP, CD160, HIPK1, PILRA, XCL1, IL18RAP, NCR3, CLEC7A, GIMAP4, CLEC10A, STAB1, HSPA6, FGR, AKAP13, FCN1, ZBTB1, PYHIN1, CD37, S100A12, CLEC4A, CTSW, NCF4, GZMH, CCL4, PTPRCAP, CHST12, CD7, P2RY13, KLRD1, RHOG, CD300A, IL10RA, TSC22D3, LILRA2, TLR2, AIF1, PLEK, FCER1A, PIK3IP1, CXCR6, SASH3, KLRG1, MYO1F, IL16, FGL2, TRAF3IP3, CLEC4E, C5AR1, MNDA, FPR1, CST7, NCF2, TLR8, OSM, DPEP2, HCK, LILRB3, TNFSF8, FCMR, MS4A6A, DOK3, CSF3R, GZMA, EOMES, HK3, PTGDR, NKG7, GZMK, BIN2, RNASE2, CCR7, IFNG, CD8B, FPR2, CSF1R, LAG3, LY9, ITK, LILRB1, MTF1, LCK, PPM1F, GIMAP6, CD244, PTEN, LST1, LILRA1, GPR183, GPR171, ZAP70, MMP19, KLRK1, BCL2L11, CD27, RGS1, SLC11A1, KDM6B, CD1E, SEC24A, CCR2, CD247, CD3G, SLAMF1, POU2F2, LILRB2, CD3E, CLEC5A, CRTAM, FCAR, IL2RB, NCK1, GPR65, CD96, PRF1, GPR68, CD2, USP15, CCR5, SAMSN1, CYBB, MEFV, CXCR2, GZMM, ITGAL, PRMT2, TBX21, ZC3HAV1, KLRB1, RGS19, CYTH4, WAS, GPR15

Column: 41467_2024_54791_MOESM3_ESM.xlsx-Fig8_CD8_Monocyte_Sig-ESCA_CD8_Monocyte
Genes (119): CST7, LILRA1, KLRK1, NCF2, S100A12, ZAP70, CD37, AIF1, STAB1, CD1E, CD7, LILRB1, GZMK, CD247, GPR15, CLEC4A, IL2RB, MMP19, CXCR6, CD3D, TRAF3IP3, LILRB3, GPR68, IL10RA, CFP, PTGDR, USP15, RNASE2, PLEK, FPR2, P2RY13, NCR3, CCR5, WAS, TNFSF8, AKAP13, LTB, BIN2, FASLG, HK3, SASH3, FCER1A, MS4A6A, CSF1R, GPR171, FCAR, NCF4, LILRB2, EOMES, GZMB, SLAMF1, FPR1, DOK3, CCR2, PTPRC, CRTAM, KLRD1, MEFV, GIMAP6, GPR65, PRF1, DPEP2, CD96, CX3CR1, CD300A, IL16, TLR2, ITGAL, CSF3R, GIMAP4, ITK, CCL4, IL18RAP, GPR183, HCK, PILRA, NKG7, POU2F2, CLEC7A, FGR, TBX21, CERT1, SLC11A1, PTPRCAP, CLEC10A, CD244, CCR7, CD2, IFNG, KLRB1, MYO1F, LAG3, C5AR1, CLEC4E, LST1, CD8B, RGS1, CLEC5A, CD27, MNDA, CTSW, TLR8, SAMSN1, CD3E, FCN1, CXCR2, GZMM, RHOG, GZMA, CYBB, PYHIN1, LY9, GZMH, CYTH4, CD3G, FCMR, TSC22D3, SEC24A, FGL2

Column: 41467_2024_54791_MOESM3_ESM.xlsx-Fig8_CD8_Monocyte_Sig-HNSC_CD8_Monocyte
Genes (112): MS4A6A, TRAF3IP3, LTB, CD247, CD3E, CCR7, GPR171, LY9, CD3G, SAMSN1, IL10RA, CSF1R, KLRB1, ITK, CYTH4, GZMH, POU2F2, CCR2, OSM, MEFV, LILRB1, LCK, LILRB2, CD1E, RHOG, PRF1, PTPRCAP, GNLY, IL18RAP, LST1, DPEP2, IL16, CYBB, TLR8, PLEK, NKG7, CD244, NCF2, GIMAP4, CD7, MNDA, NCR3, PTGDR, KLRD1, FGR, CSF3R, CLEC5A, MYO1F, GPR15, LILRA2, PILRA, GZMM, BIN2, GIMAP6, ITGAL, GPR68, CLEC4A, LAG3, FASLG, AIF1, PYHIN1, LILRB3, CD8B, FPR2, ZAP70, GZMK, CLEC10A, CFP, LILRA1, CD96, IFNG, CCR5, DOK3, HK3, GZMB, CLEC7A, KLRG1, GPR65, HCK, CTSW, WAS, FCN1, CD2, CD300A, IL2RB, RNASE2, CD27, CST7, PTPRC, NCF4, TBX21, GZMA, CXCR6, SASH3, P2RY13, C5AR1, CD3D, FGL2, SLAMF1, RGS1, CX3CR1, FCMR, TNFSF8, KLRK1, GPR183, CLEC4E, STAB1, CD37, EOMES, CCL4, CRTAM, FPR1

Column: 41467_2024_54791_MOESM3_ESM.xlsx-Fig8_CD8_Monocyte_Sig-KIRP_CD8_Monocyte
Genes (122): CD1E, PIK3IP1, RHOG, IL2RB, GIMAP6, IL18RAP, CD244, RGS19, LCK, FGR, NCF4, PTGDR, IL10RA, CD3E, GZMB, LILRB1, TLR8, TREM1, CXCR6, PVRIG, GZMM, KLRG1, FPR2, PYHIN1, FCER1A, MEFV, PILRA, LTB, EOMES, GPR65, CLEC7A, CD27, HCK, TRAF3IP3, KLRK1, CYTH4, CCR2, AIF1, CD96, SAMSN1, WTAP, FCAR, GZMH, LY9, TNFSF8, CFP, FCMR, FASLG, CTSW, PTPRCAP, GPR171, CD2, CLEC4A, ITK, OSM, CCL4, DPEP2, XCL1, CD37, RNASE2, LILRA1, IL16, POU2F2, LILRA2, NKG7, MS4A6A, GIMAP4, FGL2, KLRB1, CD7, CLEC4E, ZAP70, KLRD1, PTPRC, MMP19, TLR2, P2RY13, SASH3, PLEK, NCF2, TBX21, CXCR2, CSF3R, CD300A, DOK3, LST1, CCR5, CLEC10A, HSPA6, SLC11A1, CD247, STAB1, LILRB3, CRTAM, BCL11B, RGS1, LAG3, ITGAL, FCN1, CD8B, LILRB2, GPR15, BIN2, HK3, C5AR1, GPR68, CYBB, PRF1, WAS, CD3G, NCR3, S100A12, CSF1R, MYO1F, FPR1, GZMA, SLAMF1, GZMK, MNDA, CST7, GPR183, CCR7

Column: 41467_2024_54791_MOESM3_ESM.xlsx-Fig8_CD8_Monocyte_Sig-LIHC_CD8_Monocyte
Genes (124): KLRB1, LILRA2, CD160, ZAP70, NKG7, CXCR6, LILRB1, IL10RA, LILRB2, GIMAP6, CLEC4E, IFNG, FCMR, STAB1, CD7, WAS, CCR7, FCN1, CD8B, BIN2, CD3G, FGL2, IQGAP1, FPR1, CD27, NCF2, GPR171, NCR3, HK3, IL2RB, GPR68, PRF1, S100A12, SLAMF1, DOK3, KLRK1, CD244, MS4A6A, LST1, SASH3, ITK, CSF3R, PYHIN1, CCR2, CD300A, CLEC7A, FASLG, PIK3IP1, CFP, CXCR2, GPR183, FPR2, TNFSF8, RGS19, LCK, GPR15, GZMB, CD247, CD2, CD1E, CHST12, OSM, MNDA, CLEC4A, CRTAM, C5AR1, FCAR, GZMA, VASP, GPR65, HCK, GZMM, FCER1A, PVRIG, PTPRCAP, CCL4, AIF1, PRMT2, TBX21, TLR2, PILRA, RHOG, CYBB, IL16, RGS1, SAMSN1, CST7, GZMH, CD3E, CLEC5A, LEPROTL1, LILRB3, KLRD1, PTGDR, TMC6, EOMES, CD96, FGR, KLRG1, CSF1R, NCF4, CYTH4, GIMAP4, BCL11B, GZMK, TRAF3IP3, POU2F2, PLEK, TLR8, IL18RAP, MEFV, MYO1F, CX3CR1, LY9, CCR5, P2RY13, CD37, PTPRC, LTB, DPEP2, CTSW, CLEC10A, LILRA1, LAG3

Column: 41467_2024_54791_MOESM3_ESM.xlsx-Fig8_CD8_Monocyte_Sig-LUADLUSC_CD8_Monocyte
Genes (63): DOK3, C5AR1, FCAR, P2RY13, LILRB3, CLEC7A, RHOG, HSPA6, LST1, HK3, MS4A6A, TLR8, GPR183, RNASE2, PILRA, CD244, S100A12, LILRA1, CSF3R, FGL2, LILRA2, CSF1R, TLR2, CLEC4A, CLEC10A, FCER1A, PLEK, FCN1, STAB1, NCF4, NCF2, FPR1, OSM, VASP, CCR2, WAS, CXCR2, CFP, FPR2, AIF1, SAMSN1, MNDA, IL10RA, PTP4A2, CX3CR1, CLEC5A, HCK, LRRFIP1, DPEP2, CD1E, CD37, LILRB1, IL17RA, FGR, CYBB, RGS19, PPM1F, MEFV, MYO1F, POU2F2, SLC11A1, LILRB2, CLEC4E

Column: 41467_2024_54791_MOESM3_ESM.xlsx-Fig8_CD8_Monocyte_Sig-READ_CD8_Monocyte
Genes (130): OSBPL11, CD3G, HK3, LRRFIP1, NCR3, LST1, TBX21, TLR8, LILRA2, CTSW, CFP, MS4A6A, CXCR2, CLEC4E, IL16, KLRB1, GZMH, GPR183, MTF1, NFKB1, AIF1, LY9, LILRB1, CD27, NCF2, CD1E, LEPROTL1, GPR171, EOMES, TRAF3IP3, GZMA, S100A12, KLRD1, IFNG, ACAP2, FCN1, FPR1, CLEC10A, SLC11A1, MYO1F, GPR68, GPR15, FPR2, BCL2L11, CERT1, P2RY13, NCK1, AKAP13, CST7, CD244, KLRG1, UBE2D1, CD300A, CLEC5A, OSM, C5AR1, CCL4, PILRA, IQGAP1, CSF3R, FGL2, NCF4, RNASE2, PTEN, GIMAP4, PTPRCAP, STAB1, LILRB3, MMP19, GPR65, GZMK, SLAMF1, CSF1R, IL2RB, NKG7, FCER1A, CD3E, PYHIN1, CCR2, SAMSN1, LCK, MNDA, KLRK1, ZBTB1, CCR7, CD37, PRF1, IL10RA, TNFSF8, FCAR, PLEK, CX3CR1, GZMM, CCR5, TSC22D3, ITK, TLR2, CD7, CD3D, LILRA1, ITGAL, FASLG, CD96, CD2, GIMAP6, LAG3, POU2F2, MEFV, DOK3, PTGDR, FGR, WAS, FCMR, N4BP1, CLEC4A, CYTH4, DPEP2, CXCR6, SEC24A, CD247, LILRB2, SASH3, CLEC7A, CYBB, HCK, IL18RAP, RGS1, PPM1F, CRTAM, BIN2

Column: 41467_2024_54791_MOESM3_ESM.xlsx-Fig8_CD8_Monocyte_Sig-SKCM_CD8_Monocyte
Genes (125): XCL1, WTAP, CD27, CTSW, CLEC10A, S100A12, CD3G, KLRG1, POU2F2, CLEC5A, TBX21, MS4A6A, CCR5, MYO1F, CFP, FCMR, LCK, GPR65, IL2RB, CCR2, NCR3, CLEC7A, PILRA, FGL2, NCF2, ITK, CD37, TSC22D3, IL18RAP, LST1, CD3E, PTPRC, LY9, LILRA1, CXCR2, PRF1, DPEP2, FCN1, EOMES, GZMB, CD2, NKG7, FPR2, FPR1, CRTAM, BCL11B, P2RY13, LILRB1, CLEC4A, LILRB3, FGR, GZMM, PTPRCAP, PYHIN1, TLR2, GIMAP6, CD96, CSF1R, FASLG, CD8B, LILRB2, IFNG, ZAP70, KLRD1, LAG3, AIF1, WAS, MEFV, SLC11A1, RGS19, CD247, IL10RA, GPR15, LILRA2, TRAF3IP3, GPR68, CD7, GZMK, OSM, SAMSN1, CD244, RHOG, TLR8, IL16, TRADD, CXCR6, HK3, PTGDR, CCL4, SLAMF1, DOK3, STAB1, CLEC4E, CCR7, ARPC5L, CST7, NCF4, C5AR1, PVRIG, FCAR, GIMAP4, GPR183, GZMA, ITGAL, KLRK1, PLEK, SASH3, CYTH4, CD1E, CSF3R, BIN2, GZMH, RNASE2, KLRB1, PIK3IP1, FCER1A, CX3CR1, HCK, VASP, MNDA, CD160, CD300A, TNFSF8, GPR171, CYBB

Column: 41467_2024_54791_MOESM3_ESM.xlsx-Fig8_CD8_Monocyte_Sig-STAD_CD8_Monocyte
Genes (115): GZMA, RGS1, PYHIN1, CXCR6, SLAMF1, CD1E, GZMH, PIK3IP1, CD96, MYO1F, CLEC4A, CD3E, WAS, GPR171, GIMAP6, LILRB2, IFNG, TSC22D3, FCER1A, PTPRC, CD2, CSF3R, PLEK, CD7, CD8B, KLRK1, CYBB, ZAP70, NCF2, FPR2, IL2RB, LILRB3, IL18RAP, GPR68, CCR2, LTB, TBX21, FGL2, SASH3, PILRA, CTSW, CD300A, MEFV, CD247, LCK, CD37, CD27, TRAF3IP3, DPEP2, S100A12, FASLG, CLEC7A, LILRA1, PTPRCAP, HK3, GIMAP4, IL16, FGR, KLRD1, LY9, ITGAL, CRTAM, ITK, FCN1, CX3CR1, BIN2, IL10RA, HCK, LST1, CCR7, P2RY13, TLR8, GPR183, SAMSN1, CYTH4, RNASE2, NCR3, NKG7, CSF1R, CFP, CLEC4E, GZMM, MMP19, FPR1, KLRG1, NCF4, PRF1, GPR15, CST7, DOK3, GPR65, GZMB, CD244, PTGDR, PVRIG, POU2F2, LILRB1, CLEC10A, FCMR, AIF1, RHOG, CD3G, CD3D, STAB1, CXCR2, CCR5, MNDA, LAG3, GZMK, EOMES, MS4A6A, TNFSF8, C5AR1, TLR2, KLRB1

Column: 41467_2024_54791_MOESM3_ESM.xlsx-Fig8_CD8_Monocyte_Sig-UCEC_CD8_Monocyte
Genes (83): CCR7, CST7, TBX21, FCN1, CD300A, MS4A6A, CLEC10A, SASH3, CCR5, CD247, GZMM, KLRG1, PVRIG, LY9, CD37, IL2RB, RNASE2, CD7, KLRB1, IL18RAP, DPEP2, GIMAP4, CYBB, GIMAP6, IFNG, CD3D, MYO1F, CD2, CXCR6, PLEK, FCMR, GPR183, GPR65, SLAMF1, KLRK1, BIN2, ZAP70, PYHIN1, CD3G, CSF1R, LCK, CYTH4, IL16, KLRD1, GPR171, PTPRC, CTSW, CRTAM, SAMSN1, IL10RA, ITGAL, CD96, RGS1, CLEC4A, HCK, TRAF3IP3, TRADD, PRF1, LTB, ITK, NKG7, CD244, FGR, WAS, GNLY, CD3E, STAB1, PTGDR, LILRB3, CD48, GZMK, GZMH, NCR3, GZMA, NCF4, LILRB1, CD27, AIF1, LILRA2, LST1, CD1E, CCR2, PTPRCAP

Column: 41467_2024_54791_MOESM3_ESM.xlsx-Fig8_Visium_Sig-COAD_Endothelial; 41467_2024_54791_MOESM3_ESM.xlsx-Fig8_Visium_Sig-LUSC_Endothelial
Genes (8): RAMP3, CD93, TFEC, EMCN, PCDH12, CDH5, ERG, KDR

Column: 41467_2024_54791_MOESM3_ESM.xlsx-Fig8_Visium_Sig-COAD_Epithelial
Genes (102): FXYD3, PCP4, TRIM31, MYH14, CD24, TFF3, CDC42EP5, SNORC, GPRC5A, FABP1, EPCAM, EHF, LEFTY1, HMGCS2, PRR15, GPR15LG, S100P, SPINT2, KRT8, KRT18, EDN1, USH1C, SLC12A2, PLA2G2A, PRR15L, MGST1, CEACAM7, TFF1, WFDC2, FCGBP, SLPI, LRATD1, AP1M2, MAL2, PLS1, MISP, MUC5B, CLDN7, FAM3D, STARD10, PCK1, DPEP1, CDX1, PDZK1IP1, DSP, ELF3, TST, FABP2, SPINK1, SFN, KRT20, PPP1R14D, MT1G, SELENBP1, GPX2, RAB25, PHGR1, KLF5, SMIM22, KRT19, CLDN3, MUC13, TSPAN8, ADH1C, AGR3, PRAC1, SLC26A3, GPA33, CEACAM5, CKB, SLC44A4, FERMT1, KRTCAP3, TMEM141, ASCL2, TMEM54, GOLM1, PIGR, SOX9, GDF15, MUC2, LGALS4, COXFA4L3, C19orf33, CEACAM6, OLFM4, RNF43, DSG2, MUC12, CDX2, PKP3, LCN2, TSPAN1, VIL1, CDH17, ST6GALNAC1, PPP1R1B, AGR2, S100A14, PRSS3, CLDN4, CDH1

Column: 41467_2024_54791_MOESM3_ESM.xlsx-Fig8_Visium_Sig-COAD_M2
Genes (26): CLEC4A, NCKAP1L, RNASE6, MS4A6A, TREM2, PILRA, LILRA2, FGR, HLA-DQA1, MMP19, NPL, PDCD1LG2, ITGAX, CFP, TPP1, CAMP, MMP9, SLC15A3, TFEC, CCL8, NCF2, AIF1, CCDC88A, CLEC10A, SLAMF8, HCK

Column: 41467_2024_54791_MOESM3_ESM.xlsx-Fig8_Visium_Sig-LUSC_AlveolarType1
Genes (14): RGCC, AGER, ANXA3, CAV2, CYP4B1, TSPAN13, S100A10, LMO7, MYL9, ADIRF, CAV1, EMP2, ANXA2, TNNC1

Column: 41467_2024_54791_MOESM3_ESM.xlsx-Fig8_Visium_Sig-LUSC_CD8_Monocyte
Genes (124): CCR5, LILRA2, SAMSN1, KLRB1, CD160, LILRB1, FCN1, CLEC5A, FCAR, TSC22D3, TLR8, RGS19, IL10RA, NCR3, C5AR1, GZMM, GPR183, CD1E, PTPRC, RHOG, GZMK, NKG7, GZMA, ZAP70, FGR, HCK, LY9, RGS1, GIMAP4, LILRB3, MYO1F, CD3G, GPR68, ZFP36L2, CYBB, CX3CR1, CXCR2, CCR2, FPR2, CD300A, KLRD1, P2RY13, LILRA1, OSM, IL16, CST7, GZMB, CD27, S100A12, FASLG, GZMH, NCF2, FCMR, WAS, DPEP2, PVRIG, MEFV, IFNG, AIF1, FCER1A, SASH3, TRAF3IP3, KLRK1, CD3E, RNASE2, GPR15, ITK, CSF3R, CCL4, VASP, PLEK, PYHIN1, CLEC10A, PTGDR, POU2F2, IL2RB, CCR7, SLAMF1, MMP19, LCK, GPR171, ITGAL, CD37, CD7, LAG3, LILRB2, CYTH4, IL18RAP, CXCR6, SLC11A1, CD2, DOK3, HK3, CD96, KLRG1, PTP4A2, NFKB1, TNFSF8, TLR2, MS4A6A, NCF4, SEC24A, LST1, PTPRCAP, CTSW, CLEC4A, GIMAP6, PILRA, LRRFIP1, PRF1, CLEC4E, STAB1, BIN2, CD244, CLEC7A, CD247, CFP, CRTAM, TBX21, MNDA, FGL2, GPR65, FPR1, CSF1R

Column: 41467_2024_54791_MOESM3_ESM.xlsx-Fig8_Visium_Sig-LUSC_M2
Genes (23): CAMP, NCKAP1L, CLEC10A, RNASE6, FGR, MMP9, PILRA, CFP, TREM2, LILRA2, HCK, NCF2, SLAMF8, MS4A6A, ITGAX, CLEC4A, TPP1, SLC15A3, PDCD1LG2, MMP19, TFEC, AIF1, HLA-DQA1

Column: 41467_2024_54791_MOESM3_ESM.xlsx-Fig8_Visium_Sig-LUSC_TumorAssociatedAlveolar
Genes (40): CP, PTTG1, MDK, OLFML3, PPIB, RASD1, DDIT4, WFDC2, C1R, C7, MMP7, PCP4, GAPDH, C1S, TIMP1, CHI3L1, MSRB1, CFH, CALD1, COL1A1, PDLIM4, ABCC3, PTMA, SPP1, LTF, WFDC3, CXCL17, TCIM, TSPAN1, SFTPB, C3, AGR2, SOX4, TNFSF10, SERPINA1, ZFP36L1, SPINK1, CTSE, LDHA, SCGB3A2

Column: 41467_2024_54791_MOESM4_ESM.pdf-0-CD44
Genes (9): CX3CR1, CD163, MRC1, TREM2, CD274, SELL, PTPRC, CD86, CD68
